Paper: PMC7506549 (part 3 of 4)
Gene lists read by software from the paper's tables and supplementary files (Rummagene). Names were converted to human gene symbols, whatever the organism studied; row order is not kept.

Column: 41598_2020_72730_MOESM15_ESM.xlsx-5c-Unnamed_2
Caption: enriched KEGG pathway, ‘focal adhesion’. Copyright permission for KEGG pathway image obtained from Kanehisa Laboratories**5**  Suppl. File 5
Genes (778): KIAA1217 ABI1 MOSPD3 MEI1 SPATA20 GFI1B STARD13 MACO1 VAX2 CXCR5 EYA4 ITGB2 TRAF4 ACTN1 HNRNPC MAFG JAG2 RAPGEF3 ACTL8 TBX5 MEIS1 CDKN1B ZNF268 ZNF568 TJP1 PAX2 PDCD1 HERC1 SEC63 SDC4 ADGRV1 RARB UTRN NINJ2 AQP1 SLC11A2 EID2B KCNQ1 ALDH1A3 CCBE1 MAK GRB2 FARP2 LTBP3 HIF1A HTRA1 JPH2 IGSF3 DAG1 BMP1 CFTR KIF26B MAP2K5 SORBS2 LGR4 FLNC NRARP MMP9 ABR MYO1D HAPLN4 BTRC PRDM16 MICAL2 NRAP GLMN MECOM RELN NTNG2 ALOX12 PRELP MYCBPAP SNRK KMT2B RNF213 PARVG SIAH3 PDE4D SGCZ CDK5 FGF7 LAMA3 NLGN1 RMI1 NAB1 SFTPB ACO2 TENM2 PURA RALA CDH13 FXN IRX3 HHEX TRIM15 SEMA5A CTBP1 SPAST KRT6A RHOBTB2 GNA12 PARVA MYCBP2 NHEJ1 FGF8 SPOCK1 CD109 FOXP1 RB1 SKOR1 EIF2B3 MAD1L1 APP TDRD5 CDH4 HECA GSK3B CUL4A SMYD1 GPR161 CDYL NFATC2 JPH1 ARID1B SHROOM3 ETV3 PKM SOBP HSPA2 WARS2 ARNT NIN DDX6 XYLT1 VGLL2 SLC2A14 NPRL3 TBCD ADCYAP1R1 PSEN1 DDR1 CDH15 LRP2 ANKRD11 HNF1B PRDM1 BTBD18 VSTM5 CLMP MYL2 SPATA6 UNC13C TBX1 GAS2 SEMA4A HOXD9 TEK SIPA1L3 FEZ1 HOXC12 STK11 SP5 DNM1L GATA4 PTPRM RAI1 RP1 PAPSS1 PML IGSF21 ATXN1 DAAM2 LRP8 LMX1A MRTFA AP2B1 MYOM1 ARID4A CC2D2A TNFRSF1A LSAMP RYBP DAB2IP TRPC4AP C2CD3 ADGRB3 ZIC4 CRMP1 EXPH5 RBP4 TFEB MAEA NTN1 LRP1 NSMCE2 COBL ADAMTS3 NAPA GLUD1 TG NKD1 ADAM12 NRCAM NHSL3 RBFOX2 TAFA1 SH3PXD2A EVL BCAS3 MYF6 PROX1 DLK1 COL20A1 ARHGAP26 SPINK5 SDCCAG8 TCF15 ADCYAP1 PCID2 SERPINH1 LIMK2 TBX18 SYBU PPP1CC RIPPLY3 ACVR1 RUNX2 HOXB3 SERPINF2 UNC13D KMT2E MTOR NANOS2 PAX5 APBA1 HDAC9 NCOA3 ANK3 TSHZ2 IL18 PLXNA4 EXT1 EXOC4 RAPGEF1 FREM1 GRID2 KMO HIVEP3 MAP1B PDLIM7 SMOC1 MYH14 KMT5B TENM4 PLCD3 TACC2 ALK NRP1 ZBTB40 MEIG1 CARM1 LFNG NELL1 ADGRL2 FOXK1 CAPZB MAP1A LEFTY2 EREG BBS7 YY1 SHB FOXP2 TAF4 ZIC1 CLN8 ASZ1 PRTN3 LRRC8C WWP1 KNL1 MKX PTPN14 OSTM1 PTCHD3 FEZF1 MBD5 LMOD1 PLXNA2 GRK5 GJA1 SOX5 FOXL2 NTRK2 CERS3 DDX10 DGCR2 CUX1 FAT4 CDC73 CLC GRIP1 SLC4A10 VWA1 PLD4 BIN3 DNER GRXCR1 WWOX CSNK1A1 PRKCZ CAT SOX11 EPHB2 PCK1 APAF1 NTRK1 NKX6-1 DNAH5 DKK3 WNT3 ITK ASH2L ACP5 GABRB3 TOX MARK4 RBPMS2 MYO15A NRG1 NDUFS6 BFSP1 MDGA2 STK4 DPPA5 RBPJ OCA2 WASF3 SGK1 SEMA6A KRT71 MFHAS1 ATP8B1 EPHB1 DNAH11 ARNT2 CBFA2T3 SHANK1 ACIN1 TMOD1 CST6 PAX1 RREB1 ATP2B2 UBE2J1 ZMIZ1 KALRN CCDC87 TFDP2 AURKB COL12A1 IFT57 PLCL2 EZH2 CELF1 TP73 RERE SLC44A4 PKNOX1 KCNAB1 STAT6 TBC1D23 PPP1R13L MAPK1 MSI2 ALX3 MCOLN3 AMH GCNT2 SPO11 ZNF267 PALLD MMP14 CDC42 TRIM45 NOTCH4 MET TENM3 PTPRR PBX1 JAK3 BMP7 NMT1 CRB1 ROBO4 RBFOX3 EGFR F11R AKR1C2 SCUBE2 LPAR1 TMEM120A SYNGR3 GRIN2A SAV1 MED7 PAX6 PTPRN TTN MYBPC1 PIK3CD OTX2 CYP19A1 SOHLH1 ASIC2 EBF1 FREM2 ADAR FYN MYADM DHRS2 MCM2 HSD17B2 ANK2 ST8SIA2 ATP11A GREB1L ITGB5 GJC1 HOXD10 PLXDC1 OLFM3 LAMA1 NRG2 SLC38A2 ZFHX3 MYO5A PRKDC CTNND2 SSH2 MYH9 CELF4 TANC1 RADIL ELK3 SIX6 EPB42 ETV4 RORA IRF6 TMEM108 KMT2A CD44 PREX2 RIPOR2 MYLK SIM1 PACSIN2 SCARA3 PLEKHM3 FOSL2 STAC3 ITGA1 HIC1 CANX CFAP69 WT1 TCF7L2 NUS1 EBF3 GDPD5 COL27A1 HOXC10 TRAPPC9 EPHA4 AMOTL2 ROBO1 SEZ6 ERBB4 UNC5C COL23A1 ADGRG6 PABPC1L ANTXR1 FTO KLHL1 TESC SPRY4 SLIT3 ADORA1 GLI3 ZNF488 GTPBP4 FMN1 DLC1 ALPK3 LRG1 NFIB CELA1 WNT7B MB BCL2 CRIM1 PEX11A IGF1R FGF14 NRSN1 PCDHB3 NECTIN1 TFAP2B CRIP2 METRN DYM ZNF423 LTBP1 CCKBR KCNQ2 FGF18 LTBP4 NPY CD160 TRIM72 SULF1 ALX1 CDK6 SCN5A SLITRK5 TPO ATF6 BAIAP2 PPP1R9A SLC25A20 COL4A1 MOV10L1 SRMS PDLIM1 PROK1 KNDC1 FGF11 FANCC COL5A2 HOXB1 SHANK2 TPD52 USH1C TRPM2 STRA8 SF1 POU5F1 OLIG2 ADGRB2 FSTL4 ANO1 MMP21 B4GALT5 TNS3 CRTAC1 TGFB3 CAMK2G FGFR4 MLF1 STON2 CACNA1C GFRA1 FGF9 CYFIP1 CPE SUPT6H CYP1A1 RBM46 FKBP6 HIP1 TSHZ1 RFX2 ADAM8 AUTS2 SRCIN1 MYL3 IMMP2L PYY ADAMTS18 CYP24A1 SND1 CDH8 INSR NTNG1 RCN3 PROM1 SFRP4 MIMS2 EYA3 GLIS2 CDH7 EDIL3 SPINT2 SKI TTLL7 EGFL8 SMAD5 FERMT2 CEP290 ITGA8 ITPK1 SATB2 NEURL1 CYP17A1 ROCK2 HCN1 MAGI2 FHOD3 SPRR1A MEF2C MTSS1 SP9 PRKN KIRREL3 JARID2 BICC1 SS18 PDGFD MYT1L LRRK1 ANPEP IGF2BP1 TBX3 EGF PHACTR1 KCNC1 WASL CHSY1 CUL1 THSD7A DMRT1 RAB8A KRT5 ITGA6 EYA2 DISP1 COL15A1 EXOC5 COLEC11 PACRG HAPLN3 ENG SMAD3 TEC VAV3 CAMK4 WNT4 CRISPLD2 PTPRJ POMT1 TBX15 LOXL2 SPRED2 GDF6 RFX4 FLI1 CTNNA2 DLG1 PRKD1 CACNA1H DTNBP1 NFKB2 IGSF22 ETV6 MYOF SIX3 PCDHA7 PKD2 HM13 PRKAR1A POU1F1 ASXL1 CNTN1 APOLD1 RSAD2 CDH6 SYNGAP1 ESRP2 BRCA1 LRIG1 GLI2 PACSIN1 BANP FARP1 AARS1 MYRF MYLK3 COL4A4 TMEM91 AKT1 CELSR1 LARGE1 ZMYM6 TMEFF2 PAQR5 COCH WDR48 MGMT NPAS2 NPAT CMIP NLE1 SERP1 PTPRS MNX1 NFATC1 DUOX1 IQCE CDH22 CFAP44 PRKG1 ACE MTF1 RBM20 ITGA3 MYOM2 GAS7 HSP90AB1 MYO7A GRHL1 DAB1 BRDT POU6F2 DBNL GIPR GMCL1 LPIN1 ALX4 GPD2 PAX8 MYO3B MGP COL5A1 SPTBN2 SOX6 PDGFC DYSF GCNT4 PARD3 CHRM2 STK3 ATRNL1 CDH11 THRB SLC6A3 SDK1 TSPAN12 FER1L5 LCP1 FOXF1 CRYAB RPGRIP1 NPR3 ITGAX NPY5R CDH18 MFN2 RBFOX1 MOG PKN1 CYP7B1 IGF2BP3 OBSCN GTF2IRD1 CPLX2 CHST11 NXN FBN2 TBR1 ALPL ADAMTS2 ZMYM4 PITX1 GLIS1 EPB41L3 DLX5

Column: 41598_2020_72730_MOESM15_ESM.xlsx-5d-Unnamed_2
Caption: enriched KEGG pathway, ‘focal adhesion’. Copyright permission for KEGG pathway image obtained from Kanehisa Laboratories**5**  Suppl. File 5
Genes (298): SP9 MYBPC1 CDH11 ALDH1A3 FGF18 NRARP SP5 SOBP KIRREL3 PKD2 PTPN14 ROCK2 SS18 ABR MYLK CELSR1 FGF8 EYA4 DLG1 CDH8 FREM2 ALX3 EPHB1 ANTXR1 DGCR2 PARVA MAP1A ANKRD11 HTRA1 PAX8 C2CD3 ERBB4 RAB8A RADIL ANK3 SCN5A MYOM1 ALX1 HOXD10 WNT7B DDR1 MYL3 RERE RARB WNT3 HOXC10 JAG2 GATA4 HSP90AB1 CDH15 MMP14 SLC11A2 USH1C STK4 TBX5 SGK1 CDH18 NRP1 DTNBP1 PPP1R13L DNM1L DLC1 COL23A1 RELN VWA1 PRDM1 LRP1 NLGN1 TBX18 SRCIN1 BTRC RHOBTB2 FEZ1 GLI3 NECTIN1 COL20A1 LTBP3 MYO7A PAX6 TBCD MYO3B AQP1 TMEFF2 SEMA6A TCF15 FGF7 EPHB2 ABI1 RBFOX2 HIF1A CHSY1 RBP4 PBX1 CELA1 STK11 SAV1 NFIB STAT6 KRT6A BMP7 NTNG2 NTNG1 PDGFC ZNF568 WASL EPB42 ESRP2 LFNG MEIS1 MET CAPZB STARD13 TSHZ1 CDH22 MYCBP2 FMN1 MYO15A SPINT2 CSNK1A1 COL4A4 CYP7B1 PHACTR1 MEF2C NIN TTN LGR4 ITGA8 CTNND2 PLXNA4 SLITRK5 FARP1 CDC42 CARM1 CTNNA2 ACVR1 PAX1 SPAST ACTN1 RBPJ EREG TBX15 ADAM8 DAG1 HOXB3 CDK5 CUL1 COCH COL5A1 FYN TENM3 TBX1 THRB SATB2 CPE SLIT3 DNAH11 PARD3 MYOM2 SIX6 RBPMS2 SIX3 CRISPLD2 INSR SHROOM3 TFAP2B COL12A1 IGSF22 HOXD9 CDH13 LRIG1 SFRP4 SHANK2 PROX1 PACSIN1 FAT4 SERP1 PROM1 SEMA4A BAIAP2 ZMIZ1 HOXB1 ZIC1 MYO5A PACSIN2 PITX1 SOX11 NDUFS6 POU5F1 GRB2 IGF2BP3 COL5A2 FBN2 LRP2 ITGA6 IFT57 GJA1 EVL TBX3 SPTBN2 MTSS1 ATRNL1 NRCAM SERPINF2 WNT4 NKX6-1 CDH7 SKI PARVG ITGA1 LAMA3 CYFIP1 MNX1 NPY5R GNA12 ENG FLI1 WDR48 MTOR EGFR WT1 PML DBNL EPHA4 MYL2 ALX4 FREM1 TPD52 DLX5 FERMT2 PREX2 BIN3 PAX2 CDH6 NLE1 GCNT4 ITGAX EPB41L3 MAPK1 TEK MYF6 ACP5 EYA3 ROBO1 TGFB3 CHST11 SFTPB SLC4A10 RB1 LAMA1 YY1 KRT71 NTN1 GREB1L FGF9 MFN2 PAX5 NFATC1 VAX2 PSEN1 PALLD SCARA3 MAP1B APP CST6 IQCE MYH14 GAS7 NOTCH4 CDH4 SIPA1L3 NTRK1 NRG1 RUNX2 HNF1B BCL2 COL4A1 DAB2IP DKK3 EGF WWOX SHANK1 ASXL1 SOX6 CACNA1C FANCC TENM4 GLI2 BBS7 EXOC5 FOXL2 CCBE1 SSH2 EXT1 NPRL3 SMAD3 DMRT1 FOXF1 B4GALT5

Column: 41598_2020_72730_MOESM15_ESM.xlsx-5e-Unnamed_2
Caption: enriched KEGG pathway, ‘focal adhesion’. Copyright permission for KEGG pathway image obtained from Kanehisa Laboratories**5**  Suppl. File 5
Genes (328): KCNIP1 KIRREL3 SCN1B SDCCAG8 P2RX6 NAAA NIN MCTP1 NRG1 CPEB4 DAB1 CNTNAP4 ESPN CHRM5 TTLL7 DENND1A STMN4 TRPM2 TMPRSS3 MYO1D KCNAB1 SYT7 BAIAP2 MTOR IGF1R DLG1 INSR EPHB6 ITGA1 PLCB4 ASIC2 RP1 GSG1L COBL SEZ6 SEMA6A BOC LIN7B PALLD ZFYVE27 ABR HCN1 SNCB CNGB1 GABRB3 EPHB1 CPE PHLPP1 IFT57 SYNPO CNTN2 RAB17 MAGI2 PRKCZ SHISA7 EPS8 PNOC AP3S2 PLD2 NAPA DST CYFIP1 SRCIN1 PPP1R9A ERBB4 SYNGAP1 GRID1 SCN7A IGSF21 CADM2 RPH3A PSEN1 SLC1A6 PPFIBP2 CNTN1 RAB6B ADGRV1 SPTBN1 GRIP1 TRPM4 SV2B BACE1 TOR1A INPP5F DCTN2 NCDN ATP8B1 ITGA8 SYN3 MAPK1 GSK3B KISS1 SPOCK1 NPY5R PSD3 GRIA2 UNC13C GRM1 ADCYAP1 DNAJC6 RPGRIP1 CTNND2 SHANK2 NTRK1 GRIN2A ANK3 CDH13 LRP1 ATP1A1 TGFB3 CHRNE KCND2 CRYAB STON2 NSG1 OTOF VTI1A CACNA1D DNM3 KCNQ2 BIN1 SORCS2 NRXN1 KIF13B CDK5 GRM7 P2RX3 STAU1 NTNG2 KIF1B EPB41L3 ITGA3 ADGRL2 MAP1B ANK2 RELN MACO1 PACSIN1 APP SLC4A10 BLOC1S1 RBFOX3 LRFN2 MYH14 KNDC1 ATP1A2 NEFM HIP1 BCL11A KCNC1 CABP1 EPB41 APBB2 SYNGR3 CLN8 AGO2 NRCAM IGF2BP1 UTRN ABI1 PDE1C KCNE3 BBS7 ADGRA1 DBNL FARP1 VPS45 SCN5A NTNG1 SBF2 MAK CNGA3 KLHL1 CDH8 EXOC4 KCNN3 ERC2 SPAST RGS12 OTX2 RAB8B PKP4 EPHB2 SCN1A RAP1GAP2 ROBO4 PLXDC1 MYCBP2 AAK1 ANK1 KCNQ3 PTPRS MYO5A LRP2 SNX9 SIPA1L1 LRIT3 IDO1 FYN FBXO31 GPER1 CDC42 UCN3 SYNDIG1 CPLX4 PARD3 RPTOR TANC1 LRP8 UNC5C PRKN SLC6A1 NRP1 USH1C ANKS1B PTPRN2 EPHA4 SLC6A3 PURA CHL1 CPLX2 FEZ1 NTRK2 CHRM2 TSGA10 PRCD GRIK4 CANX TENM2 MYO15A GAL KIF1C EXOC7 KCNK1 GRXCR1 SCN9A CYP17A1 TENM4 PROM1 PTPRN HTR3E ADORA1 CTNNA2 GRIK2 NEURL1 VSTM5 ROBO1 SYT17 DOCK4 RIPOR2 LPAR1 APBA1 ARID1B DLGAP1 ADCYAP1R1 DNM1L CACNA1C GRM8 SKOR1 PACRG CACNG7 MYO7A DLGAP2 CAMK2G CRB1 GRID2 SVOP GRM5 SS18 KCNA3 ICA1 NLGN1 HSP90AB1 PSD NRSN1 DGKI MAP1A SLC29A1 PCLO ATP2B2 SLC6A5 AP3B1 CDH23 NFIB PPP1CC PALMD LRRC4C CRTAC1 SYBU GLRA3 CEP290 TENM3 MARK4 SHANK1 SPTBN2 DTNBP1 DAB2IP SAMD4A DAG1 RAB3B MYO3B CPLX1 CERKL TIAM2 ZACN RAB4A ADRA2C CADPS2 TMEM108 OPN3 LYNX1 DTNA HIF1A GDPD5 GAD1 KLHL14 IRX3 DYNC1H1 GABBR2 CTBP1 AUTS2 DNER NECTIN1 PDE10A DLG2 SLC38A2 PLEKHG5 RAB8A

Column: 41598_2020_72730_MOESM15_ESM.xlsx-5f-Unnamed_2
Caption: enriched KEGG pathway, ‘focal adhesion’. Copyright permission for KEGG pathway image obtained from Kanehisa Laboratories**5**  Suppl. File 5
Genes (207): AGBL1 PTPRN TOR1A CAPZB SKAP1 FARP2 TTLL7 PKD2 DLG1 RP1 WIPF1 EPB41L3 IGSF22 TNS1 KCTD6 KIF1C MYO7A SYNPO FARP1 MARCKS PACRG KIF13B RCSD1 KCNC1 MARK4 KIF9 CDH6 CEP70 CCDC88B CRMP1 SNTB1 KCNMA1 CORO1B NEFM LRP8 PDLIM7 DES LIMA1 MYH9 SPATA6 DCTN2 ESPN KLHL1 MYO9B LGMN CDH11 LIMCH1 KCNQ2 TTN CRYAB DNM1L EPS8 UNC5C RPH3AL SORBS2 TNNI3K PALLD MSRB1 RAB8A MYOM2 TLN2 IFT81 DYNC1I1 AP1G1 BAIAP2 MYOM1 FRMD5 SPAST AFAP1 SYBU MYH13 HSP90AB1 ANK2 JAKMIP3 C10orf90 GAS2 PDLIM1 CDK5 PACSIN2 SPTBN1 MYBPC1 KIF1B NRAP CDH7 NRCAM NCALD FLNC MAGI1 KIF12 PPP1R9A TRIM63 MAEA MYH2 PKNOX2 ACTL8 DNM3 ABI1 DAAM2 FMNL1 CAPG SCN5A MYL3 MTSS1 PLEKHH2 TMOD1 MYO5A CDH8 CCDC88C WASF3 FTCD CCR5 FEZ1 MTUS1 HIP1 LMOD1 WASL MYL2 MTCL1 FMNL2 CLASP1 MAPRE3 BIN3 PRKCE CACNA1D CYFIP1 GSK3B PACSIN1 TTLL6 SPTBN2 ATP1A1 ACTN3 FYN OBSCN BCAS3 HSPA2 CGN ANK1 DBNL MYLK CEP290 PRKN NPC1L1 EVL EPB41L2 RAB6B EPB41 PARVA SYNE3 MYO5B PARVG GJA1 KIF26B INO80 MACF1 COBLL1 CAMSAP1 MAP1B MRTFA MYO3B MACO1 EPB41L4A TBCD CDH18 SHROOM3 KIF6 MYO15A FERMT2 RAB3B FMN1 PHACTR1 BRCA1 PROM1 CACNA1C CDH15 CTNNA2 DST CAPZA1 RALA FCHO1 SSH2 CDH13 UTRN STMN4 EGFR MYH14 CDH22 USH1C MYO1H ANTXR1 MYO1D FHOD3 LCP1 ITPRID2 ROCK2 DYSF BIN1 COBL MIB2 CTNNA3 GAS7 MAP1A DAG1 CDH4 BAIAP2L1 CALD1 ACTN1 ANK3

Column: 41598_2020_72730_MOESM15_ESM.xlsx-5g-Unnamed_2
Caption: enriched KEGG pathway, ‘focal adhesion’. Copyright permission for KEGG pathway image obtained from Kanehisa Laboratories**5**  Suppl. File 5
Genes (259): NUP214 MYADM EGFR ITGA1 TJP1 KCNK1 PPP1CC CYFIP1 BAIAP2 GRB2 ABI1 MAP1B ARHGAP21 DDX6 SH3PXD2A CDH18 FRMD4A CADPS2 PHACTR1 ITGB5 CTNNA3 LIN7B ICA1 SHISA7 GRID2 FLNC CHRM5 SDC4 NHERF2 EIF4G2 PSD3 EPS8 LAMA1 ZYX CDH11 PACSIN1 SYNPO PTPRS ITGBL1 CDH8 EPHA4 CDH4 ITGA8 CDH7 PALLD TLN2 LCP1 PLPP3 AFAP1 ARHGAP31 PANX3 IGSF21 ANK2 CRB1 GPER1 PDLIM7 ATP1A2 AKT1 PRRT1 CDC42BPA PPFIBP1 LRFN2 OCLN UNC5C ITGB2 FARP1 CHRM2 SKAP1 SYN3 CDK5 SCN5A CTNND2 SV2B DTNBP1 SAMD4A AJAP1 BAIAP2L1 PTPRN PSEN1 FERMT2 CADM2 DLGAP1 EPB41L3 DST FMN1 ARHGAP17 MAGI2 ANKS1B CDC42 FRMD5 SLX4 SIPA1L1 ARHGAP26 MPP7 GRIN2A JAML GSG1L AHNAK CDH6 P2RX6 RHOU EPB41 SHANK2 TNS3 DLG2 ATP2B2 MYH9 ATP1A1 PKP4 CDH13 GRIP1 DAG1 RGS12 BAIAP2L2 SPTBN2 TRAF4 RPL3 DBNL NRAP LIMA1 GRIK4 PTPRN2 JCAD CPEB4 DSTYK MAPK1 F11R SLC4A10 APP MAGI1 AGO2 ERC2 NECTIN1 DLG1 PARVA SYT7 NEURL1 GJA1 PPP1R9A SORBS2 GRID1 SIPA1L3 PDLIM1 TOR1A SVOP PLEKHG5 PTPRM ITGA3 CABP1 ENG ACTN3 BCAR1 FYB1 PLEKHA7 LRP1 NRP1 DENND1A UTRN PACSIN2 STARD10 GRIA2 SCN4B STON2 MCTP1 PRKCZ ITGA6 TBCD TSPAN9 TENM2 CHRNE PCLO UBN1 ESAM DLGAP2 SHROOM3 KCND2 GJC1 UNC13C FOCAD TNS1 SPRY4 CACNA1C MARCKS AMOTL2 DTNA TMEM108 CTNNA2 SCN1B CNTNAP4 PKP3 OLFM3 PPP1R13L PRAG1 CDH22 RALA PLXDC1 IRF6 MARVELD3 PARVG SYNDIG1 DLC1 GRIK2 NRXN1 CDH15 DES PTPRJ CLMP ANK3 ACTN1 CD96 IP6K2 OTOF NLGN1 GABBR2 CDC42BPB SLC2A2 GNA12 SYNGR3 REXO2 CLASP1 EPB41L2 CORO1B SCN1A LPP FGFR4 SLC5A1 GABRB3 EVL SNTB1 GLRA3 TP73 PPP1R12A CPLX4 TANC1 PTPRR PARD3 DNM1L DOK7 DPP4 CAT SDCCAG8 COLQ CGN CD59 LRRC4C SGSM3 MMP14 PKD2 FRMD4B SRCIN1 ADCYAP1R1 MKLN1 HMCN2 ITK TEK CD44 RPH3A SDK1 SHANK1

Column: 41598_2020_72730_MOESM15_ESM.xlsx-5i-Unnamed_2
Caption: enriched KEGG pathway, ‘focal adhesion’. Copyright permission for KEGG pathway image obtained from Kanehisa Laboratories**5**  Suppl. File 5
Genes (47): MET COL4A4 EGFR CDC42 PDGFD FYN ROCK2 MYLK3 PDGFC SHC2 TNR PPP1R12B BCL2 GSK3B PPP1CC COL4A1 DOCK1 ITGA3 ITGA8 GRB2 ZYX RAPGEF1 ITGA1 ITGB5 PARVA TNXB MYL2 THBS4 PIK3CD LAMA3 VAV3 BIRC3 PARVG IGF1R ITGA6 PPP1R12A BCAR1 LAMA1 TLN2 ACTN1 CCND3 EGF MAPK1 FLNC AKT1 MYLK RELN

Column: 41598_2020_72730_MOESM15_ESM.xlsx-5j-Unnamed_2
Caption: enriched KEGG pathway, ‘focal adhesion’. Copyright permission for KEGG pathway image obtained from Kanehisa Laboratories**5**  Suppl. File 5
Genes (21): SMAD3 TJP1 NECTIN1 CDC42 CTNNA3 WASL FARP2 MET PTPRM WASF3 ACTN1 TCF7L2 BAIAP2 PTPRJ INSR CTNNA2 PARD3 EGFR MAPK1 FYN IGF1R

Column: 41598_2020_72730_MOESM15_ESM.xlsx-5k-Unnamed_2
Caption: enriched KEGG pathway, ‘focal adhesion’. Copyright permission for KEGG pathway image obtained from Kanehisa Laboratories**5**  Suppl. File 5
Genes (45): EGFR MYLK3 ITGA6 FGFR4 BAIAP2 MYH14 LPAR1 MYLK BCAR1 ITGB5 VAV3 FGF8 FGF7 PIK3CD GNA12 MYL2 SSH2 CDC42 PDGFD ITGA3 CHRM2 ARHGEF4 PIP5K1B PDGFC MYH9 ITGB2 LIMK2 ROCK2 PPP1CC EGF PPP1R12B PPP1R12A SPATA13 ITGA1 DOCK1 FGF18 FGF9 FGD3 ITGA8 ACTN1 WASL ITGAX CHRM5 MAPK1 CYFIP1

Column: 41598_2020_72730_MOESM15_ESM.xlsx-5l-Unnamed_2
Caption: enriched KEGG pathway, ‘focal adhesion’. Copyright permission for KEGG pathway image obtained from Kanehisa Laboratories**5**  Suppl. File 5
Genes (37): CACNA1C ADORA1 KCNMB3 PDE5A INSR CNGB1 PPP1R12A ATF6B CALML6 SLC25A31 PPP1CC ADRA2C MAPK1 PRKCE NFATC2 MYLK AKT1 KCNMA1 ATP2B2 ATP2A1 ADCY3 GATA4 NFATC1 MYLK3 CREB3L4 GTF2IRD1 ATP1A1 PRKG1 PLCB4 GNA12 CACNA1D ADCY5 PRKG2 CREB5 MEF2C ATP1A2 ROCK2

Column: 41598_2020_72730_MOESM15_ESM.xlsx-5m-Unnamed_2
Caption: enriched KEGG pathway, ‘focal adhesion’. Copyright permission for KEGG pathway image obtained from Kanehisa Laboratories**5**  Suppl. File 5
Genes (44): MET DOCK4 PLCB4 FGF9 PDGFC ADCY5 RAPGEF3 ADCY3 AKT1 CALML6 SIPA1L1 LPAR1 FYB1 PRKD1 TLN2 EVL FGF8 INSR PDGFD MAPK1 CDC42 RALA MAGI1 TEK EGF PRKCZ PIK3CD IGF1R MAGI2 RAPGEF1 FGFR4 SIPA1L3 FGF18 EGFR MAP2K6 SKAP1 FARP2 VAV3 GRIN2A FGF7 PARD3 ITGB2 BCAR1 EFNA3

Column: 41598_2020_72730_MOESM15_ESM.xlsx-5n-Unnamed_2
Caption: enriched KEGG pathway, ‘focal adhesion’. Copyright permission for KEGG pathway image obtained from Kanehisa Laboratories**5**  Suppl. File 5
Genes (66): LAMA3 ATF6B MET CCND3 RELN CDK6 FGFR4 CDKN1B GSK3B NTRK1 ITGA3 FGF7 PIK3AP1 GNG7 PPP2R2B OSMR ITGA1 BCL2 EGF HSP90AB1 TNXB INSR CREB5 EREG STK11 CREB3L4 MAGI1 RPTOR AKT1 ERBB4 LPAR1 PCK1 THBS4 COL4A4 FGF9 THEM4 EIF4E1B EFNA3 ITGA6 TEK TNR COL4A1 PKN1 IGF1R LAMA1 PPP2R2C BRCA1 PDGFC CHRM2 MAGI2 MTOR MAPK1 ITGA8 NTRK2 ITGB5 EGFR PRLR PHLPP1 GRB2 PPP2R5C PDGFD FGF18 JAK3 SGK1 PIK3CD FGF8

Column: 41598_2020_72730_MOESM14_ESM.xlsx-4a-Unnamed_2
Caption: Suppl. File 4
Genes (298): ATP1B1 CEMIP MYO9B TMEM244 LHPP CMYA5 PTPRN2 LPP ITPRIP TPD52L1 TMEFF2 ITGBL1 DCDC2 KRTAP2-4 INPP5A ANK1 ANK2 CBX5 LGALS2 SLC45A1 SMYD2 RREB1 TRPS1 IKBKB MOB1B EIF2AK4 H3C6 GATA6 TARS3 BCAR3 BCL2L11 PLCH1 EPB41L3 WHRN JAZF1 NME7 NALCN SACK1A PPP2R2B SOX13 FNDC3B PBX4 RGS6 EPHB6 PBX1 MYH10 POU6F1 PRKAR1B MAN1A1 DOCK8 SPTLC3 POLA2 FARP1 PEX5L CHRM5 MYO1D TXNRD1 HYDIN ALG9 ADARB2 PECAM1 FGF11 FLNC DCSTAMP SORBS3 S100A1 ERGIC1 AFAP1 RBM22 THSD7A CAMK1D SLC30A8 CPN1 IFNGR2 KIDINS220 COL15A1 HNF4G TBX1 LYST WWP2 OPCML RASL12 DLG1 KIFC3 CAPZB PHF20 EIF2AK3 DGKB DAAM2 FGF14 ITPK1 ALPK2 SCG5 PALLD MYH9 PARD3B FSTL5 NPAS3 MISP UBAP1 WWC2 PLCL2 MAP4K4 NEURL1 MANBA DNAI3 TSPAN9 SPEG KCNE1 DMRT2 DNAJC15 PRDM8 FOXP1 NUAK1 THADA ADAM12 FRMD4A PRDM11 GAS7 RAB4A ABTB2 CRIM1 FBN2 RMI1 TMEM67 PRAMEF1 KCNN3 UPK1B DISC1 STAU2 BNIP3 ACTBL2 HM13 GALNT18 ZC3H3 PLD5 TDRD10 POP4 GNG7 KAZALD1 GNAS CHL1 ELOVL2 SLC14A2 VXN EYA1 MCU LTBP4 CATSPERT FHOD3 NTM PTPN14 PCID2 DIPK1C DHRS4L2 SH3RF3 ABCA1 DLG2 TAGLN3 MBNL2 CREB5 GREB1 TNFRSF1A MRTO4 SH3GL2 GABBR2 TES KLC1 TMEM123 VAC14 PHF24 HTR3E DAXX SSH1 TRERF1 KIF15 UBAC2 PREX2 OLFML2B LGI1 CSDC2 MINPP1 ACOX3 ENPP6 RNF207 SNTA1 CAMK2G CFAP91 NOL10 TNNT3 KCNJ8 SYNJ2 ZNF549 SPATS2 CTNND2 SHB KDM4B TBC1D5 COL8A1 MAML2 SPINT2 TOX PARVB TCF4 SNX29 STC2 STX18 PAQR5 ADAMTS2 SMAD2 MAB21L2 ANO2 CGN NAXD CHD5 XXYLT1 AK2 CRISPLD2 DAP CHCHD6 STXBP6 PRKN SND1 ADGRF5 EHD4 MGAT5 HMOX2 CHST15 PREP ZZEF1 CHODL RRAS2 SEMA6A PDLIM1 PDE6B CREB3L1 C2 ENSA MTHFD1L KIAA1217 VWCE MRPS33 PTPDC1 EGF RAPGEF4 HMGCLL1 RASA3 FGGY PLA2G6 PAK2 TMTC4 VNN1 RIN2 FGD6 NXN AUTS2 SNAP25 FAT1 FILIP1L SLC1A2 SLC16A12 ABLIM1 CRISPLD1 TDG ZFAND3 TANGO6 TBX3 PDGFC WLS PNMA8B STX8 RAD51B LGALS3 CHMP4B SEC16B OTOF FHDC1 PRKCE BHLHE40 RIC1 BCAS3 FGF12 GRIN2A ANAPC11 MMP3 CCDC9B TMEM131 DHX40 B9D1 DNAH1 PHACTR1 NMT2 KLHL29 AJUBA ZFHX3 ESRRG ACACA BCL11A

Column: 41598_2020_72730_MOESM14_ESM.xlsx-4c-Unnamed_2
Caption: Suppl. File 4
Genes (39): GAS7 AJUBA MYH10 TNNT3 SMAD2 CGN ANK1 BCL2L11 DLG1 AFAP1 PHACTR1 MYH9 MAP4K4 MYO9B FARP1 SSH1 FHDC1 FHOD3 KIF15 PRKN TMEM67 MYO1D EPB41L3 KIFC3 FLNC SORBS3 PRKCE DAAM2 KCNE1 ABLIM1 SNTA1 PARVB BCAS3 CAPZB PDLIM1 ANK2 DCDC2 PALLD DISC1

Column: 41598_2020_72730_MOESM14_ESM.xlsx-4d-Unnamed_2
Caption: Suppl. File 4
Genes (24): AJUBA PHACTR1 AFAP1 SNTA1 SSH1 CGN FHDC1 EPB41L3 MYH9 GAS7 FLNC TNNT3 FHOD3 PRKN MYO9B DAAM2 ABLIM1 PALLD MYH10 PARVB MYO1D CAPZB PDLIM1 PRKCE

Column: 41598_2020_72730_MOESM14_ESM.xlsx-4e-Unnamed_2
Caption: Suppl. File 4
Genes (32): ANK1 SNAP25 PARVB EPB41L3 AFAP1 DCDC2 GAS7 POU6F1 ACTBL2 FRMD4A ACACA BCAS3 NUAK1 AUTS2 MYO9B FGD6 PPP2R2B DISC1 ABLIM1 PALLD LYST FARP1 PTPN14 SNTA1 SYNJ2 SSH1 FLNC PRKCE ANK2 CAPZB SORBS3 MYH9

Column: 41598_2020_72730_MOESM14_ESM.xlsx-4f-Unnamed_2
Caption: Suppl. File 4
Genes (116): B9D1 PALLD ANK2 TNFRSF1A PRKN PDGFC LGI1 CHD5 DNAH1 FOXP1 LTBP4 GATA6 RMI1 RRAS2 UPK1B TRPS1 MAB21L2 EPB41L3 STC2 BNIP3 HNF4G TMEFF2 SMYD2 POU6F1 SSH1 PCID2 BCAS3 PREX2 PARVB MYO1D AUTS2 CAMK2G COL15A1 EGF SPINT2 PDLIM1 MYH9 FARP1 WLS WHRN DCSTAMP TOX PTPN14 GAS7 MYH10 TBX1 PRDM8 FGF11 DCDC2 KAZALD1 CREB3L1 CAPZB DAAM2 TAGLN3 ZFHX3 CRISPLD2 HYDIN BCL2L11 FLNC PLCL2 PBX1 TRERF1 ALPK2 RREB1 CRIM1 SND1 ADAMTS2 MAP4K4 FSTL5 TXNRD1 PDE6B ADAM12 SPEG MTHFD1L EIF2AK4 MINPP1 EYA1 ADGRF5 SHB THSD7A FAT1 EIF2AK3 GRIN2A PHACTR1 SLC1A2 SH3GL2 HM13 SMAD2 PAK2 BCAR3 NEURL1 KIAA1217 COL8A1 PAQR5 FGF12 CRISPLD1 GNAS TBX3 PECAM1 DLG1 FGF14 ABLIM1 KIDINS220 CHODL SOX13 CTNND2 LGALS3 FHOD3 SYNJ2 ITPK1 FBN2 SEMA6A NXN BHLHE40 S100A1 DMRT2

Column: 41598_2020_72730_MOESM14_ESM.xlsx-4g-Unnamed_2
Caption: Suppl. File 4
Genes (87): PRKCE PLCL2 DISC1 WLS MYO9B AUTS2 BCL2L11 GNG7 GRIN2A RMI1 RGS6 RASA3 VNN1 DLG2 NEURL1 ZC3H3 ABCA1 ATP1B1 AJUBA TPD52L1 WWP2 SH3RF3 TNFRSF1A LTBP4 CHD5 EGF MCU ALPK2 LGI1 SEMA6A AFAP1 FARP1 PRDM11 PRKAR1B EIF2AK4 SCG5 RAPGEF4 SMYD2 IFNGR2 GNAS TBX1 SH3GL2 NXN PHF20 DAAM2 SSH1 DCDC2 DLG1 EIF2AK3 SORBS3 PRKN SLC30A8 PDGFC FGF14 FGF12 CTNND2 PAK2 MAP4K4 ITPRIP PLA2G6 FBN2 PECAM1 KIDINS220 CREB3L1 BNIP3 RNF207 SNAP25 FOXP1 PEX5L PDE6B PHF24 DGKB EYA1 WWC2 FGD6 ENSA PREX2 NUAK1 MGAT5 ANK2 SHB DAXX SMAD2 IKBKB NMT2 MAML2 LGALS3

Column: 41598_2020_72730_MOESM14_ESM.xlsx-4i-Unnamed_2
Caption: Suppl. File 4
Genes (8): GNAS CAMK2G ATP1B1 SNAP25 RAPGEF4 CREB5 CREB3L1 KCNN3

Column: 41598_2020_72730_MOESM14_ESM.xlsx-4j-Unnamed_2
Caption: Suppl. File 4
Genes (7): CAMK2G GNAS CREB3L1 PRKCE CREB5 ATP1B1 CAMK1D

Column: 41598_2020_72730_MOESM14_ESM.xlsx-4k-Unnamed_2
Caption: Suppl. File 4
Genes (10): GNAS CREB5 CREB3L1 RRAS2 RAPGEF4 GABBR2 CAMK2G GRIN2A ATP1B1 ACOX3

Column: 41598_2020_72730_MOESM18_ESM.xlsx-8a-Unnamed_2
Caption: Suppl. File 8
Genes (173): ZP1 FAM110B GPR6 HEATR6 TTLL7 SATB2 CACNA1C TBX15 TFEB CARMIL2 GALNT16 ADAM8 SOHLH1 UBASH3B RASA3 EIF3H QRFPR LYPD1 RGL2 CCL8 DEFB1 PDE10A CDH4 FMO1 VWA5B2 LMF1 TRIM55 STAT6 TNXB LRCH3 SLC47A2 IGSF21 FCHO1 XRRA1 TRIM40 H1-1 MET SNX29 TRAF4 SIPA1L3 GFPT2 GRID1 ZNF562 ATF6B USP45 RPS6KA2 PMEPA1 ACTRT2 ARPP21 TMEM266 SLC16A12 LXN RERE PRKN MTMR12 FOXF1 TMEM154 JARID2 FARP1 EXPH5 RAB11FIP2 DGKI ALDH1A3 SP140 CELF4 UBXN11 ARHGAP17 GTPBP4 DAG1 EYA2 PROK1 PPP2R2B TRNT1 NTN1 NPY C22orf23 UCN3 DAZAP2 MTBP LBX2 PIK3CD CRMP1 LHPP NEMP2 NAB1 B4GALNT2 BRD2 BABAM2 NEK5 SERINC1 TSPAN15 EPHB2 COL5A2 TTC22 SHANK2 FAM53B SPRR1A RPP38 EBF1 LRFN2 ADAMTS17 SLC25A31 INPP5F TAF12 FOCAD MFSD6 SLC35F1 NKD1 HBE1 FADS1 NCALD GLI2 ENTREP3 MIPEP SHANK1 IL21R MACF1 SORBS2 ANKRD28 TRPV6 SORL1 LUZP2 IGSF3 TRIM15 FAM107B JSRP1 CD160 PKD2 VNN1 WDR59 TMEM243 ENTPD1 CPLX4 SLC44A4 NRXN3 MYADM SOX11 SLX4 LEFTY2 PON1 ZNF398 PAPSS1 SLC25A42 MARK4 CC2D2A TRIM45 KRTAP1-5 NALF1 SNTB1 SFXN5 BCL2 BICDL2 EYA4 B3GNT9 TBX3 GNS GRIK4 GNG7 FGD3 HOXD10 TSGA10 PLCD3 ENG RRAD FGD6 MTOR NELL1 LONRF2 HMCN2 SUB1 LYNX1 WASF3 COL27A1

Column: 41598_2020_72730_MOESM18_ESM.xlsx-8b-Unnamed_2
Caption: Suppl. File 8
Genes (425): GALNT18 SHANK2 SLC6A18 HNF1B VWA5A DLGAP2 HNF4A DIP2C MRPS33 ESRRG GLI3 DNAH6 TEX2 SSH1 NOM1 CFHR4 ASIC2 CRIM1 DST C1orf21 DSCAML1 ARNT2 SLC14A2 GRID1 ADAMTS2 GNAI1 TBC1D28 CFAP46 PTPRS TSHZ2 FBXL2 PTPDC1 BCL11B NIBAN1 ACTN4 CAMK2G PRICKLE2 TMEM132D SEMA4C ERGIC1 IFITM10 BRD2 HOXD8 TFIP11 SLC8A3 SLCO4C1 B4GALT1 ARHGAP15 KIF6 CDH23 GPR26 KAZALD1 ZBTB39 RSPO2 ONECUT3 PCSK6 MSLN RASSF8 C6orf136 PLEKHB1 PARPBP THEM5 DCHS2 DDX10 HMHB1 ZNF135 VXN THSD7B RYR3 ITPRIPL2 SNAP25 EPHA6 DROSHA PBX1 MLH3 NLK PROX1 URB1 PYGM STK32C MOB3A FAM163A LRMDA PRKCSH ISG15 STAU2 C12orf42 PTPRN2 ABTB2 STK24 TRDN TNNT3 MAP1B NRG2 NUCB1 CAMK1D CCDC88B KCNB2 LYPD1 TIAM2 FGF14 TP63 MYO7B CHD7 DAGLA SLC24A4 SSBP4 ZCCHC14 DOK7 ASAP2 CHRNB4 FAM107A SIX6 EFNA5 SACK1A ANKRD55 HTR3C CYTH1 RIOX2 MYOM3 CTNND2 RIMBP2 OSBPL6 C1QA LBH ARHGAP9 AQP5 XXYLT1 STX6 ARHGEF3 ZFHX3 NUP210 ALPK2 CACNB1 WDR20 LGR6 NUGGC NPAS3 MPPED2 FLOT1 KIAA1958 NRXN2 TROAP SIGIRR MARK1 OR8B4 GLDC MC2R DIP2A NRG1 SYTL3 ROBO2 ZNF536 C7orf33 DPT RGS6 ST8SIA1 CCSER1 WDFY4 SHD MEIOB GRIK4 NOTCH1 TRIM14 PRKAR1B CEP72 CAPN1 TERF2 ELAPOR2 PCDH15 EGF TBC1D22A SLC45A4 SOX8 MYO1D GCNT7 FSIP1 PEX5L SPDYE4 DGKB MMP3 NFATC3 MT3 RAPGEF4 STEAP2 OPCML UPK1B SHB GNG12 GPX1 PLCB2 MAST3 CELF1 PPL AQP6 EIF2D TRPS1 RHBDF2 KCND3 TRPV3 GRAMD1A AUTS2 WWC2 RFX2 DBNDD1 PAK2 KCNAB2 DYSF BNIP3 TBXAS1 WNT3 TCF24 ERG ACAP2 APBB2 VTCN1 PTCHD4 MAN1A1 PDGFC APP DOT1L LEMD1 UBAP2L MSI2 GNG7 ATP8A2 SEC24B DPP6 MAST2 HLX SPEG ME3 TSPAN9 C10orf71 KLHL29 MYO15A CCDC191 DLGAP1 KLHL30 ANKRD44 GREB1 FLYWCH1 ELMO1 PRDM11 RAB11FIP2 P2RX7 COL9A3 CYP4F11 NUAK1 CRY2 ENPP6 PLEKHG4B TEX264 ADAMTS17 GMCL1 ZNF608 SDK1 KRTAP1-5 LRRN1 OLFML2A CDC25B PLCH1 TPD52 PECAM1 RASL12 LAG3 IGFL1 MSRB2 GNG2 SH3GL3 NOL10 RPH3A MTUS2 TRIM55 CTNNBIP1 NEU4 PACSIN1 SORBS3 KCNMA1 APBA2 MAML2 CREB1 CDH4 FHAD1 MGST3 PTH2R RIPK4 STARD13 DCDC2 INPP1 PROZ TMEM67 PPIA PRDM6 PLEKHH1 ADRA1A LRRC71 CYTH3 C4BPB CELF4 RNASE8 BHLHE40 KRTAP2-1 TEX55 FCHSD2 CHCHD6 CBX5 CACNA1D SKIC3 FOXP1 LRRC38 C1QTNF3 TBX3 ANKS4B B3GALT4 JADE2 SMYD3 CAPZB MYO3B FAM181A PLCXD2 NOD2 HECW1 MEF2D PPAN FSTL5 COLGALT2 CADM1 ERBIN GGT6 SRGAP3 TUBB NAXD TCF7L2 ENTPD1 HADH ST20-MTHFS ASTN1 TMEM128 TENM4 SAMD3 SEC14L3 TTC21A REXO1 MARVELD2 COL12A1 DOCK2 PLPPR4 INPP5A SORBS2 ICA1 CARD9 DNAJB6 SLC9A3 TECTB SLC22A3 DCAKD LRFN2 NPTN IPO5 SAXO1 RING1 ADARB2 MCF2L2 WSCD2 LMTK1 CLIC6 TCERG1L IFTAP LCE3A MAFK RIPOR3 BFSP2 GNA12 TP53AIP1 EBF1 GHDC LRCH3 NOP56 GPANK1 FAM184A IFI27 ATF7 PMM2 TMEM184B TNR MAD1L1 ZAP70 RALA KALRN REV3L ABLIM1 AJUBA ASAP1 EXT1 SH2B3 TRIM9 PRM1 CD58 DLG1 COL6A3 RALGPS1 VAC14 DUSP2 THSD4 CTH KBTBD11 EMC3 UNC5D ABCC11 CATSPERT LOXL2 STXBP6 NMT2 CCDC9B NEK1 EPHB2 GATA2 KRTAP24-1 VPS25 RIC1 RBFOX1 PCSK9 HYDIN GPR132
